Paper: PMC7382480
Gene lists read by software from the paper's tables and supplementary files (Rummagene). Names were converted to human gene symbols, whatever the organism studied; row order is not kept.

Column: 41419_2020_Article_2777.nxml--Gene
Caption: Total RNA was extracted from LV tissue of TAC mice and control mice or HL-**1**  Primer sequenceGAPDHIL-1βIL-18MCP-1MIP1αICAM1CXCL1CXCL2ANPBNPMMP2MMP9
Genes (10): CCL2 CXCL1 CXCL2 GAPDH ICAM1 IL18 MMP2 MMP9 NPPA NPPB
